Paper: PMC13784075
Gene lists read by software from the paper's tables and supplementary files (Rummagene). Names were converted to human gene symbols, whatever the organism studied; row order is not kept.

Column: 13223_2026_1061_MOESM1_ESM.docx-1-Antigen
Genes (9): CD19, CD200R1, CD33, CD34, CD63, CLEC4C, IL3RA, NCAM1, PTPRC
